Paper: PMC6349857
Gene lists read by software from the paper's tables and supplementary files (Rummagene). Names were converted to human gene symbols, whatever the organism studied; row order is not kept.

Column: 41598_2018_Article_37813.nxml--ABX464_NI_VS_DMSO_NI; 41598_2018_Article_37813.nxml--Unnamed_1
Caption: with only 15 genes being downregulated in response to infection in untreated samples (Fig. **2**)  Genes modulated in T CD4 cells: infected vs uninfected (DMSO_I vs DMSO), uninfected treated with ABX464 vs uninfected and untreated (464 vs DMSO) and infected treated with ABX464 vs infected and untreated (464_I vs DMSO_I)ENSG00000199753ENSG00000152082ENSG00000243753ENSG00000131781ENSG00000279865ENSG00000110344ENSG00000263934ENSG00000168298ENSG00000118762ENSG00000168060ENSG00000200795ENSG00000202538ENSG00000106330ENSG00000277105ENSG00000162825ENSG00000119969ENSG00000124575ENSG00000187051ENSG00000099795ENSG00000093072ENSG00000133884ENSG00000171476ENSG00000011376ENSG00000169905ENSG00000047634ENSG00000184203ENSG00000196943ENSG00000131981
Genes (19): ZNF177, WDR72, ETS1, COX6C, SLC16A9, MRPL52, CDRT15, FGF22, ATIC, EGLN2, CHTF8, ZNF584, KCTD2, RHBDD2, GEM, STMND1, SMIM11, TMEM147, RPP40

Column: 41598_2018_Article_37813.nxml--Gene_Symbol; 41598_2018_Article_37813.nxml--Ensembl_ID
Genes (21): DPF2, PPP1R2, MOSPD3, NAALADL1, SCML1, NDUFB7, NOP9, FMO5, UBE4A, MZT2B, NBPF20, PKD2, HOPX, H1-3, TOR1AIP2, ADA2, LARS2, LGALS3, H1-4, HELLS, RPS19BP1

Column: 41598_2018_37813_MOESM2_ESM.xlsx-data_file_S4-Supplementary_Data_File_S1_List_of_modulated_splicing_events_in_iPSCs_depleted_of_50_of_CBC_complex_vs_control_iPSCs
Caption: targeted RNA sequencing reads to construct contigs (Illumina paired-end 2 × 75 bp) (Fig. **S1A,B**)  supplementary data file S1
Genes (207): POLG, PRMT7, TTC23L, UBE2S, INPP5B, POM121C, RMND5B, COL27A1, MAPKBP1, DDX55, KHSRP, WSCD1, CROCC, DTNB, INVS, FLYWCH1, MYEF2, CSMD2, SLC7A2, GPATCH3, GAR1, SLC38A5, ARAP1, LGALS3, BCL2L11, ZNF512B, GRPEL2, HPS1, TP53I13, SEC14L2, PAPLN, MYO3A, LMBR1L, CTRL, DENND3, CDT1, RNF31, NR1I2, SIK2, UPP1, TOB2, SYVN1, LZTS2, USE1, DHRS1, PLEKHG3, RADX, TAF1C, HPGD, ONECUT1, KALRN, DCUN1D2, BOC, BICD1, AUTS2, TUT1, NDOR1, KRABD3, PHLDA3, PNPLA2, SEMA4G, OCEL1, ARL4A, SRCAP, EIF4EBP3, BCL2L2, MAPK15, GTF2IRD2B, PHKA2, SLC2A11, PRPF40B, TMEM14B, SVIL, DLG4, TTC12, CEP164, NOD1, A2M, SLC26A11, DNAJA4, PYROXD2, WDR83, SRRM2, PRH1, TBC1D10B, BBLN, GTF2IRD2, ZDHHC23, BSPRY, CALML4, WHR1, PLSCR4, WDR33, ANKLE1, GLB1L, CCDC18, PFAS, PELI3, FAM193B, DYNC2I1, ROBO3, FPGS, TCEANC, HMBOX1, FZD5, HDAC6, PPIP5K1, BRF1, ZNF578, GYS1, ST7L, URB1, GLS, FES, GRID2IP, SYMPK, GABPB2, SHMT2, PDP2, SGSM2, TFAP2C, FERMT2, SH2B3, ZZEF1, PPM1M, RASGRP1, ZNF44, CGREF1, TBX1, DNMT3A, TOP3B, CDC25B, MAVS, GRB7, WDR27, GORAB, ZNF746, DNAI4, GRIP1, TRIM39, ZFP90, PHLDB1, KCTD17, TMEM38A, ESYT3, POMGNT1, PITPNB, JMJD7, UNK, PML, PHF19, ANKRD6, MRRF, PPP6C, CCNYL1, PIP5K1B, RNF126, DOCK3, TIMM50, TBC1D7, ENTR1, CAMTA2, TGFBR1, CCDC57, SEC16A, ESPN, NFIB, HAUS5, PEX12, PTGR3, FAM169A, PHACTR1, RANGAP1, RALGDS, ESPL1, PGAP3, GGT7, DHRS13, ANGPTL4, ITPA, GDPD2, FHIP2B, SLC12A9, ZNF177, QPCTL, TENT5B, USP21, RPLP1, CCDC136, ZNF607, AHI1, PER1, CEP152, ARMCX4, L3MBTL1, RBM10, HFM1, SEMA3F, FBN3, COL18A1, TM9SF1, ALPK3, CCS, RELL2, FANCA, ITPR1, ASL

Column: 41598_2018_37813_MOESM2_ESM.xlsx-data_file_S4-Unnamed_1
Caption: targeted RNA sequencing reads to construct contigs (Illumina paired-end 2 × 75 bp) (Fig. **S1A,B**)  supplementary data file S1
Genes (207): DOCK3, URB1, DHRS1, RALGDS, TMEM38A, PYROXD2, PHLDB1, PPM1M, QPCTL, TCEANC, FES, PRH1, BRF1, CEP152, ANKLE1, GRB7, ESPN, L3MBTL1, GPATCH3, DCUN1D2, GGT7, NDOR1, PELI3, SYMPK, ESPL1, RBM10, ZNF177, HDAC6, HPS1, DDX55, BCL2L11, FPGS, GRPEL2, GTF2IRD2B, SLC7A2, ZFP90, CTRL, AHI1, SH2B3, CCDC136, HAUS5, PRMT7, DNAJA4, TFAP2C, POLG, ESYT3, CGREF1, INPP5B, INVS, PGAP3, BOC, MAVS, BCL2L2, ITPA, KHSRP, MYO3A, PPIP5K1, PIP5K1B, HPGD, CEP164, TBC1D10B, EIF4EBP3, CDT1, RANGAP1, TP53I13, A2M, USP21, SHMT2, GABPB2, ZNF746, SLC26A11, TOP3B, RELL2, ALPK3, CALML4, RPLP1, FAM169A, PEX12, ASL, CCNYL1, RNF31, MAPKBP1, SEC16A, ZNF44, SLC38A5, UNK, ZZEF1, TM9SF1, NAA80, UBE2S, GDPD2, ARL4A, BICD1, PLSCR4, FLYWCH1, HMBOX1, OCEL1, MYEF2, CSMD2, SEC14L2, WDR83, FAM193B, ZNF512B, DENND3, PML, PITPNB, NR1I2, MRRF, GTF2IRD2, UPP1, FBN3, SEMA4G, RMND5B, WSCD1, PFAS, PAPLN, ZNF607, CCDC18, MAPK15, TUT1, RASGRP1, RADX, NOD1, PHLDA3, NFIB, FANCA, PTGR3, PNPLA2, CAMTA2, POMGNT1, SEMA3F, CROCC, ANKRD6, LZTS2, ENTR1, GYS1, KALRN, PHKA2, FZD5, COL18A1, TAF1C, DNAI4, SGSM2, ROBO3, KRABD3, SLC2A11, PHACTR1, WHR1, PDP2, KCTD17, ARMCX4, LGALS3, GAR1, HFM1, LMBR1L, SRCAP, DNMT3A, BSPRY, ZNF578, PER1, TGFBR1, DYNC2I1, SRRM2, SYVN1, TOB2, FERMT2, JMJD7, CCS, CCDC57, DLG4, TTC23L, COL27A1, GLB1L, TRIM39, TENT5B, TMEM14B, ONECUT1, ITPR1, SIK2, TTC12, ARAP1, POM121C, TIMM50, USE1, ZDHHC23, PPP6C, CDC25B, TBX1, WDR33, AUTS2, GLS, FHIP2B, PRPF40B, ANGPTL4, BBLN, ST7L, DTNB, PHF19, SVIL, DHRS13, PLEKHG3, GORAB, SLC12A9, GRID2IP, GRIP1, RNF126, WDR27
